Paper: PMC8117434
Source: Rummagene, which extracts columns of genes from supplementary tables. Genes are given as human symbols even where the study used another organism, and not in the table's order.

Column: vdab039_suppl_supplemental-table-5.docx-0-Growth_Factor
Caption: PDGFRs’ expression profile highlighting the possibility of DIPG cell line-dependent binding affinity of PGFRs/PDGFs. **Supplementary Table 5**  Click here for additional data file
Genes (5): NOTCH1, EGFR, CXCR4, PDGFRB, ACVR1

Column: vdab039_suppl_supplemental-table-5.docx-1-Ligand_Cytokine
Caption: PDGFRs’ expression profile highlighting the possibility of DIPG cell line-dependent binding affinity of PGFRs/PDGFs. **Supplementary Table 5**  Click here for additional data file
Genes (6): ITPR1, EGF, DLL4, CXCL12, SEMA4D, SEMA4C
